Paper: PMC9214062
Source: Rummagene, which extracts columns of genes from supplementary tables. Genes are given as human symbols even where the study used another organism, and not in the table's order.

Column: mmc6.xlsx-Sheet1-Gene_Symbol
Caption: (MCCD1 and TMEM174) have very high expression (≥3,000) across all samples of fetal-derived amnion (**Table S5**)  Table S5. Average normalized expression of amion up-regulated genes according to TissueEnrich
Genes (288): ABCG5, ABHD16B, ACMSD, ACOT6, ACRV1, ADAM21, ADAMTS8, ADCYAP1, ADRB3, AGR3, AGXT, AHSP, ALDH3A1, ALOX12, ALX3, ANGPTL3, ANKRD22, ANKRD55, APOH, AQP4, AQP9, ARHGEF15, ARSJ, ASB14, BHLHE22, BMP10, BMP3, BTNL3, C11orf21, C11orf42, C16orf82, C1QB, C1QC, C1QTNF7, C2CD4A, CA7, CACNG1, CASP14, CATSPERH, CBLN4, CBY3, CCDC89, CCL13, CCL18, CCL4, CCL4L2, CCL8, CD160, CD180, CD27, CD37, CD5, CD68, CD93, CDCA7L, CDHR4, CENPS-CORT, CFAP157, CHRNA4, CLDN18, CLDN22, CLEC10A, CLEC14A, CLEC5A, CLPS, CNTD1, CORT, COX6A2, CPA1, CRMP1, CRYBB1, CRYGC, CSDC2, CTRL, CXCL8, CXCR1, CYP4F2, CYTL1, DCDC2C, DCSTAMP, DIPK2B, DMRTC2, DPT, DUOXA2, EDDM13, EMX2, EPPIN, EVI2B, FABP1, FAM13C, FAM180A, FCRL2, FGB, FGL2, FIMP1, FNDC8, FOXA2, FOXF1, FOXG1, FOXQ1, FOXS1, FPR3, FSD2, FXYD1, G6PC2, GAP43, GATA1, GCG, GIMAP4, GIMAP6, GIMAP7, GPR171, GPR18, GSC, GUCY1A1, GYPC, H1-7, H3C7, H4C1, HAND2, HBA1, HBM, HEPN1, HHATL, HLA-DRA, HOXA2, HOXA4, HOXA5, HOXC8, HOXD8, HOXD9, IDI2, IGSF6, IL10, IRX1, IRX3, ITIH1, ITIH2, KCNA5, KCNJ9, KCNK15, KDM4E, KERA, KLF1, KLHL34, KRT1, KRT222, KRT24, KRT4, KRT5, LGALS2, LHFPL5, LILRB2, LMOD2, LMOD3, LRRC19, LRRD1, LRRTM1, LRRTM3, LYNX1-SLURP2, LYPD1, MCCD1, MFAP4, MGP, MPEG1, MPPED1, MRAP, MS4A1, MS4A7, MYL2, MYOT, NAT16, NCAN, NCR3, NDNF, NEUROD2, NEUROD6, NEUROG1, NHERF4, NKAPL, NMUR1, NNAT, NOX1, NPY, NR1I3, NR5A1, NRIP2, NTN3, OGN, OLIG1, OR10H1, OR1A2, OR2A12, OR2L13, OR7A5, OTP, OTUD6A, P2RY13, PCDHB10, PCDHB11, PCDHB3, PCDHB4, PCDHGC5, PDCD1, PERM1, PHOX2B, PI3, PIGR, PKDREJ, PLA2G2D, PMCH, PNLIPRP1, PNMA6A, POC1B-GALNT4, POU3F2, POU3F3, POU3F4, POU4F3, PPP1R3C, PRG4, PRH2, PRODH2, PRR33, PRSS55, PSMB11, PTGER2, QRFP, RAB41, RAMP2, RAX, RETN, RFPL1, RTL3, S100A7A, S100A8, S100B, SCGB1D2, SCGB3A1, SCGB3A2, SCRG1, SERPINA4, SERPINB2, SERPIND1, SERPINE3, SFRP2, SFRP5, SIX6, SLA2, SLAMF8, SLC24A5, SLC36A3, SLC39A5, SLC5A2, SMIM2, SOX11, SOX2, SOX21, SOX3, SP7, SPAG8, SPATA21, SPATA46, SPINK1, SPRR3, SRD5A2, SSTR1, SSTR4, SULT1E1, TESPA1, TMED6, TMEM174, TMEM229A, TMEM271, TMPRSS11B, TNNI1, TOMM20L, TRHR, TRIM54, TRPM5, TSSK3, TTLL2, TUBB1, UROC1, VCAM1, VSIG4, WFIKKN2, ZBED2, ZIC2

Column: mmc5.xlsx-Fig6B_genes_expression_values-Gene_Symbol
Caption: genes than any of the other datasets, including amnion itself (Figures 5A and S5A; **Table S4**)  Table S4. Average normalized expression of previously defined amnion marker genes
Genes (115): ACSM3, ADAM18, ADRA1B, AHNAK2, ANXA1, AP2B1, ARHGAP29, ARL6IP5, ASTN2, ATG10, ATP12A, ATP6AP1, ATP6V1B2, ATP8A1, BACE2, BMP2K, BSG, CA12, CA3, CALU, CAPN2, CD99, CLDN4, CNTN4, COL2A1, COX4I2, CST3, CST6, CSTB, CTHRC1, CXCL14, DAB1, DGKB, DLK1, DLK2, DNAJC1, ECT2, EFNA1, ETFB, FLRT3, FLT1, FN1, GABRP, GATA3, GBE1, HEY1, HS6ST3, IFT25, IGFBP5, IGSF3, KCNMA1, KIF26B, KRT18, LHFPL6, LITAF, LRATD2, LRPAP1, LYPD6, MAGED2, MAGI3, MEIS1, MEST, MIA, MSX1, NCAM2, NDRG1, NEBL, NGF, NPC2, NTS, OLFML3, OXR1, PARD3, PCSK5, PDE3A, PHLPP1, PKIB, PLAC9, PLD3, PMP22, PPT2, PRSS23, PXMP2, RAB11FIP1, RAB11FIP2, RABGAP1, RIMS2, ROBO2, SERF2, SERPINB9, SERPING1, SESN3, SGMS1, SH3BGRL3, SH3KBP1, SLC22A23, SLC2A1, SLC47A1, SLC4A4, SPATS2L, SPNS2, TBX3, TCF7L2, TFAP2A, TGFBI, THRB, TMBIM6, TMEM45A, TMEM54, TMEM59, TNFAIP8, TSPAN2, TSTD1, WLS, ZFP36L1
